Paper: PMC8430967
Gene lists read by software from the paper's tables and supplementary files (Rummagene). Names were converted to human gene symbols, whatever the organism studied; row order is not kept.

Column: ijms-22-09114.nxml--Gene_Symbol
Caption: nanophotometer (Implen, Munich, Germany). Pre-made Prime PCR primers from Bio-Rad (Hercules, CA, USA; see **Table 2**)  List of primers of genes of interest and reference genes used for qPCR analysisGenes of InterestCD274Pdcd1lg2CD70TNFRSF14TNFSF9ICOS-LReference GenesRPS18RPL30RPL27ACTBUCB
Genes (9): ACTB, CD274, CD70, ICOSLG, RPL27, RPL30, RPS18, TNFRSF14, TNFSF9
